Gene lists read by software from the paper's tables and supplementary files (Rummagene). Names were converted to human gene symbols, whatever the organism studied; row order is not kept.

Genes (5): C3, C4A, C2, C6, C5
Column: 1471-2105-12-206.nxml--Unnamed_0
Caption: order to compare our new methods with existing ones, all chosen methods, namely MI', H**2**  The MI', MIB', MIP' MIBP' and ELSC scores based on the toy MSAC1C2C3C4C5C6

Paper: PMC3123609
